Source: Rummagene, which extracts columns of genes from supplementary tables. Genes are given as human symbols even where the study used another organism, and not in the table's order.

Genes (6): RPL29, RPL13, RPS18, RPSA, RPL18, RPS24
Column: mmc6.pdf-8-RPS15

Genes (5): RPLP2, RPL22, RPS27A, RPL23A, RPS25
Column: mmc6.pdf-8-RPS12

Paper: PMC10921036
